Paper: PMC7429694
Source: Rummagene, which extracts columns of genes from supplementary tables. Genes are given as human symbols even where the study used another organism, and not in the table's order.

Column: 12935_2020_1488_MOESM5_ESM.xlsx-degree-Gene
Caption: in Fig. 3a, the co-expression network of the pink module was constructed. In total, **5**  Additional file 5: Table S4. The node degree of lncRNAs and mRNAs in Pink module
Genes (87): ABRAXAS2, ACSM2A, AKT1, ALCAM, ANKRD33, ARHGAP15, ARRDC4, BEAN1, C1S, CAD, CALCOCO1, CBLC, CCNYL1, CD84, CDK4, CDRT15, COL13A1, CRAMP1, CSF1, DCLRE1C, DIPK1B, ENTPD1, EXOC7, FAM120A, FAM131A, FEZF1, GAB1, GCK, GHRL, GLT8D1, GNG13, GOSR2, HELZ, HSD3B7, IGF2R, IGFBP3, KCNA4, KRT6B, KRT6C, LCK, LGI1, LSP1, LYSET, MAPK7, MED21, MELTF, MIX23, MRPL58, NIPAL3, NOL8, NUDT8, PAK5, PARP16, PCARE, PCDHA6, PGF, PJA2, PLIN3, POMZP3, PPARD, PRPF3, PRSS8, RBBP5, RBM33, RBM38, RPUSD1, S100A7, SCYL2, SEC14L1, SIMC1, SLC38A10, SMCO1, SRBD1, SRSF4, ST14, STAP2, STMN2, SUMF2, TRPC7, TSPAN31, UBE2D3, VPS16, XPC, ZAP70, ZC3HAV1, ZFP64, ZSWIM5

Column: 12935_2020_1488_MOESM2_ESM.xlsx-差异基因筛选-GeneSymbol_1; 12935_2020_1488_MOESM2_ESM.xlsx-差异基因表达矩阵-GeneSymbol
Caption: in GSE51146 dataset (including 5 GBM biopsy specimens and 5 normal brain tissues) by GEO**2**  Additional file 2: Table S1. Differentially expressed lncRNAs and mRNAs between GBM samples and normal brain samples in GSE51146
Genes (1874): AAK1, AAMP, AARSD1, ABCA7, ABCB11, ABCC4, ABCF2, ABCG1, ABHD12, ABHD14A, ABRAXAS2, ABTB1, ACADS, ACAT1, ACBD4, ACOT8, ACP7, ACSF3, ACSL6, ACSM2A, ACSS1, ACSS2, ACTL6A, ACTMAP, ACTN1, ACTR2, ACVR1B, ADA, ADAM21, ADAMTS18, ADAR, ADAT1, ADCY6, ADCY7, ADGRE2, ADGRG2, ADISSP, ADORA2A, ADPRS, ADRA1A, ADRA2B, AGAP3, AGRN, AHNAK, AIDA, AIMP1, AIRE, AK5, AKR1B1, AKT1, AKT2, ALCAM, ALDH4A1, ALDH8A1, ALKBH5, ALLC, AMDHD2, ANAPC11, ANAPC15, ANG, ANK2, ANKFY1, ANKRD13D, ANKRD33, ANKRD34B, ANKRD36, ANKRD9, ANKZF1, ANLN, ANO6, ANP32A, ANP32B, ANTKMT, ANTXR1, ANXA2, ANXA5, AP2S1, APAF1, APBB1, APBB2, APH1B, APOC3, APP, APRT, AQP1, AQP11, AQP4, ARAP3, ARCN1, ARF6, ARHGAP11B, ARHGAP12, ARHGAP15, ARHGAP42, ARHGDIB, ARHGEF10, ARL2BP, ARL3, ARL4C, ARL6IP1, ARL6IP4, ARPC1B, ARPC3, ARPC5, ARPP19, ARRDC2, ARRDC4, ARRDC5, ARSD, ARTN, ASB13, ASPSCR1, ASRGL1, ASS1, ATCAY, ATG2A, ATG4A, ATG4C, ATP1A1, ATP1A3, ATP1B2, ATP5F1C, ATP5F1D, ATP5F1E, ATP5IF1, ATP5ME, ATP5MGL, ATP5MK, ATP5PD, ATP5PF, ATP6V0A1, ATP6V0C, ATP6V1B2, ATP6V1E1, ATP6V1G2, ATP8A1, ATP9A, ATXN7L3B, AXIN1, B2M, B4GALNT2, B4GALT3, B4GALT7, BAG3, BANK1, BAX, BBS1, BCAN, BCAR1, BCL2, BCL2L14, BCL2L2, BCL9L, BCO2, BDH1, BDKRB2, BDNF, BEAN1, BEND4, BEX1, BEX3, BEX4, BICD1, BICD2, BID, BIRC3, BIRC7, BLK, BLVRB, BMP4, BMP6, BMP7, BNIP3L, BPIFB1, BRD7, BRI3, BRIP1, BRMS1, BRSK1, BSCL2, BST2, BTBD3, BTF3, BTG2, BTG3, BTNL3, BYSL, C10orf53, C10orf71, C12orf43, C12orf75, C16orf90, C1QBP, C1QTNF3, C1QTNF9B, C1S, C1orf115, C1orf162, C1orf35, C20orf141, C22orf31, C2CD2L, C2orf78, C4orf50, C5orf15, C7orf57, C9orf50, CA11, CA12, CA7, CABLES1, CABYR, CACNA1C, CACNA1G, CAD, CADM2, CADM4, CALCOCO1, CALHM6, CALM2, CALML4, CAMK2A, CAMKK2, CAMP, CAMSAP3, CAP1, CAPG, CAPN5, CARD14, CARD16, CARD19, CASP7, CASR, CAST, CBFA2T2, CBLC, CC2D1A, CC2D2B, CCDC12, CCDC120, CCDC124, CCDC170, CCDC197, CCDC7, CCDC77, CCDC89, CCDC93, CCDC97, CCHCR1, CCL3, CCL3L1, CCL3L3, CCL5, CCN2, CCND3, CCNI, CCNY, CCNYL1, CCR7, CCS, CD163, CD164L2, CD1E, CD24, CD247, CD248, CD27, CD3D, CD3E, CD48, CD52, CD53, CD6, CD68, CD69, CD80, CD84, CD99, CDA, CDC20, CDC37, CDC42, CDC42EP1, CDCA5, CDCP1, CDH23, CDK2AP2, CDK4, CDKN1B, CDKN1C, CDRT15, CDS1, CEACAM1, CEBPB, CEBPD, CELF4, CELF5, CEND1, CENPU, CEP350, CEP55, CEP72, CERT1, CFAP206, CFAP221, CFAP52, CFAP61, CFHR1, CFL2, CHADL, CHD3, CHD9, CHEK2, CHMP5, CHN1, CHRNB1, CIAO1, CIB1, CIB3, CIC, CITED2, CIZ1, CKB, CLASRP, CLDN10, CLDN14, CLEC2D, CLEC2L, CLIP1, CLIP3, CLPTM1, CLSTN2, CLSTN3, CLTA, CLU, CMPK1, CNGA3, CNGB1, CNGB3, CNN3, CNOT7, CNPPD1, CNRIP1, CNTN1, COL13A1, COL18A1, COL1A2, COL4A3, COL5A3, COL6A2, COMMD6, COQ6, COQ8B, CORO1B, COTL1, COX11, COX14, COX15, COX4I1, COX6B1, COX7A2, COX7B, COXFA4L3, CPB2, CPT1C, CRAMP1, CREB1, CREBBP, CREG1, CREG2, CRELD2, CRK, CRNKL1, CROCC, CRTC1, CRTC2, CRYAA, CRYGS, CS, CSF1, CSF1R, CSF3, CSF3R, CSNK1G2, CSRNP1, CSRP2, CST3, CSTB, CTBP2, CTDSP1, CTDSP2, CTNNBL1, CTRB2, CTSL, CUEDC2, CUL4A, CUL5, CUL7, CUX1, CXCL13, CXCL3, CXCR3, CXCR5, CXCR6, CYBC1, CYC1, CYFIP2, CYP26C1, CYP2A7, CYSRT1, CYSTM1, CYTH1, DAD1, DAG1, DBI, DCAF16, DCLK1, DCLK3, DCLRE1C, DCTN5, DCXR, DDIT4, DDN, DDX18, DDX46, DDX6, DEDD2, DEF6, DEF8, DEFA3, DEMA1, DENND10, DEPTOR, DGKQ, DGLUCY, DIDO1, DIP2A, DIPK1B, DIRAS1, DISC1, DLG3, DLGAP5, DLK1, DMRT1, DMTN, DMXL2, DNAH14, DNAI2, DNAJB1, DNAJB12, DNAJB5, DNAJB6, DNAJC30, DNAJC5, DNAJC5B, DNAJC7, DNAJC9, DNM1, DOK2, DOP1B, DPEP2, DPF2, DRAM2, DRAP1, DRC3, DST, DTD2, DTX2, DUOX1, DUSP1, DUSP2, DUSP3, DUSP4, DUT, DVL1, DYNC1I1, DYNLL1, DYNLRB1, E2F1, E2F7, ECSIT, EDA, EDNRA, EDNRB, EFCAB5, EFEMP2, EFHD2, EFNA2, EFNA3, EGR2, EHBP1, EHMT1, EIF1, EIF2A, EIF2AK2, EIF2AK3, EIF2B2, EIF3D, EIF3F, EIF5A, ELAVL4, ELF5, ELFN1, ELK3, EMC3, EMC6, EMD, EME2, EMILIN2, EMX2, EN2, ENAM, ENDOD1, ENDOG, ENGASE, ENO2, ENO3, ENOPH1, ENSA, ENTPD1, EPDR1, EPHA4, EPHX4, EPM2A, EPOP, EPS8, ERCC1, ETFA, ETFRF1, ETV1, EVC, EXOC7, EZR, F8A1, FABP7, FADS2, FAH, FAHD2B, FAIM, FAIM2, FAM114A2, FAM120A, FAM131A, FAM133B, FAM13C, FAM174C, FAM219A, FAM229B, FAM234A, FAM32A, FAM53B, FAM9C, FARP1, FARP2, FAU, FBLL1, FBLN1, FBRS, FBRSL1, FBXL16, FBXO27, FBXO38, FBXO44, FCRL5, FERMT3, FETUB, FEZF1, FGF13, FGFR1, FGR, FHIP2B, FKBP1A, FKBP8, FKBPL, FKTN, FLT3LG, FLYWCH1, FNTA, FOS, FOXL2, FOXN3, FOXO1, FOXO3B, FPR1, FRAT2, FSHB, FTH1, FUNDC1, FURIN, FUT9, FXYD2, FYN, FZD6, G0S2, G6PC3, GAB1, GAB4, GABARAPL1, GABARAPL2, GABRA5, GABRB2, GABRG2, GADD45GIP1, GAGE10, GALP, GALT, GAMT, GAN, GAS6, GATA4, GATA6, GATC, GCK, GDF3, GDI2, GDNF, GEM, GEMIN7, GFAP, GFI1, GFOD1, GFRAL, GHRL, GIGYF1, GIGYF2, GIMAP1, GIMAP7, GIPC1, GIT1, GKN1, GLRA2, GLRX, GLRX2, GLT8D1, GLUD2, GLYCTK, GMEB2, GMFB, GNAO1, GNAS, GNAZ, GNG11, GNG13, GNG2, GNG4, GOLGA8A, GOLGA8B, GORASP1, GOSR2, GP1BB, GP9, GPC3, GPER1, GPM6B, GPR108, GPR142, GPR162, GPR85, GPSM1, GPX1, GRAMD1A, GRAP, GREB1, GRIA2, GRIK2, GRIN1, GRK4, GRN, GSN, GSTO1, GSTO2, GSTP1, GTF2A2, GTF2F1, GTPBP6, GUCD1, GUCY1A1, GUK1, GZMB, H1-0, H2AC8, H2BC21, H3-3A, H3-3B, H3C10, HARS2, HBZ, HCST, HDHD5, HELZ, HEPACAM, HEPACAM2, HERC6, HEXIM1, HEXIM2, HHAT, HIKESHI, HINT1, HLA-DRB1, HLA-F, HM13, HMGCS1, HMGN1, HNRNPA1, HNRNPAB, HNRNPCL1, HNRNPDL, HNRNPH2, HNRNPL, HOXA3, HOXB3, HOXC6, HOXD8, HPF1, HSBP1, HSD11B1, HSD11B1L, HSD3B7, HSPA1A, HTATIP2, HTR3E, HYAL1, ICAM3, ID1, ID2, IDH3B, IER2, IER3, IFI27L2, IFI30, IFNAR2, IFNLR1, IFRD1, IFT56, IGF2BP1, IGF2R, IGFBP2, IGFBP3, IGFBP4, IGFBP5, IGFL3, IGFLR1, IGIP, IGLL5, IGSF8, IHO1, IL11RA, IL15, IL17D, IL17F, IL17REL, IL18R1, IL1RAPL1, IL32, IL4I1, IL4R, IL6R, IMPDH1, INA, INO80E, INPP5D, INPP5E, INSYN1, INTS13, INVS, IQSEC1, IRAG1, IRF2BPL, IRF7, IRS2, ISCU, ISG15, ISG20, ISM2, ITFG2, ITGAM, ITGB1, ITGB4, ITIH4, ITM2C, ITPRID1, ITSN1, IZUMO1R, IZUMO4, JADE1, JADE3, JAK3, JDP2, JMJD6, JPH1, JUNB, JUND, KALRN, KANSL1, KATNAL1, KBTBD11, KCNA4, KCNJ16, KCNN4, KCNT1, KCNV2, KCTD2, KEAP1, KIAA0319, KIAA0513, KIAA1143, KIDINS220, KIF21B, KIF22, KLF13, KLF2, KLF6, KLF9, KLHL2, KLHL21, KLHL24, KLHL27, KLHL41, KLHL5, KLK12, KLK14, KLRB1, KMT2A, KRT19, KRT6B, KRT6C, KRT71, KRTAP10-10, KRTAP10-9, KRTAP12-3, KRTAP19-2, KRTAP2-4, KRTAP4-7, KRTAP5-1, KXD1, L3MBTL2, LACC1, LAMA3, LAMB1, LAMB2, LAMTOR1, LAPTM5, LARGE2, LARP1B, LBP, LCK, LCOR, LDLRAP1, LDOC1, LELP1, LENG8, LFNG, LGALS3, LGALS7, LGALS7B, LGI1, LGR6, LHX6, LIF, LILRA4, LIMS2, LIMS3, LIPT1, LMNA, LMTK3, LOXL1, LRFN3, LRIG2, LRP10, LRPAP1, LRRC18, LRRC25, LRRC59, LRRC61, LRRC71, LRTOMT, LSM4, LSM5, LSP1, LST1, LTA4H, LTB, LTB4R, LTK, LY9, LYSET, LYSMD4, LYZ, LZTS2, MAD1L1, MADCAM1, MAGEA8, MAGEA9B, MAGEE1, MAL, MANBAL, MANEAL, MAP1A, MAP1B, MAP1LC3B, MAP1LC3B2, MAP2, MAP4K2, MAP4K4, MAP6, MAP7, MAP7D1, MAPK4, MAPK7, MAPRE1, MASP1, MATN2, MB, MBD2, MBLAC1, MBP, MCAT, MCM7, MCUR1, ME2, MECP2, MED21, MED24, MEGF10, MELTF, MEMO1, MEST, METRNL, MFSD12, MGP, MGRN1, MGST1, MIB2, MICA, MICAL2, MICB, MICU3, MIGA2, MIMS1, MINDY1, MINDY2, MINK1, MIX23, MKKS, MKNK1, MKRN1, MLF1, MLH3, MLLT11, MLYCD, MMD, MMEL1, MMGT1, MMP11, MMP14, MOAP1, MOB2, MOG, MPDU1, MPEG1, MPIG6B, MPND, MPST, MRFAP1, MROH1, MROH9, MRPL20, MRPL34, MRPL38, MRPL4, MRPL40, MRPL43, MRPL48, MRPL49, MRPL53, MRPL58, MRPS18B, MRTFA, MSH6, MSI2, MSRB1, MT-ND5, MT1F, MTA2, MTFR1L, MTMR14, MTREX, MTSS2, MTURN, MTUS1, MUTYH, MVB12B, MX2, MXD3, MXD4, MYBL1, MYBPC1, MYL6, MYO5A, MZT2A, MZT2B, NAALADL2, NADK, NAP1L1, NBL1, NBPF10, NBPF15, NBR1, NCS1, NDEL1, NDRG4, NDUFA13, NDUFA6, NDUFA9, NDUFAB1, NDUFAF5, NDUFB2, NDUFB8, NDUFB9, NDUFC1, NECAB2, NECTIN3, NEFL, NEFM, NEIL2, NEK3, NEK6, NENF, NEU4, NFE2, NFIA, NFIL3, NFIX, NFKBIA, NFKBIB, NFKBIE, NFS1, NGDN, NGEF, NIBAN1, NIFK, NINJ1, NIP7, NIPAL3, NIPSNAP1, NISCH, NKG7, NLE1, NLGN4X, NLGN4Y, NLRP1, NLRX1, NME3, NME8, NMNAT2, NOL7, NOL8, NOTCH3, NOXO1, NPAS3, NPC2, NPEPL1, NPFFR2, NPY1R, NR1H2, NR2F6, NR3C1, NR4A1, NRGN, NRXN2, NSA2, NSD2, NSFL1C, NSMCE1, NSUN5, NT5C, NT5C3B, NTNG1, NUCB1, NUCKS1, NUDT8, NUTF2, NXNL1, NXPE2, OAS1, ODC1, ODF4, ODR4, OGN, OLFM1, OLR1, OMP, OPTN, OR2T12, OR4C12, OR4C45, OR4M1, OR4N2, OR56B4, OR5AS1, OR6Q1, OR7A10, OR7E24, OR8G5, ORAI3, ORC4, OSBPL6, OSBPL7, OSBPL9, OSGEPL1, OTOA, OTUD6A, OTX2, OVOL1, OXGR1, OXLD1, P2RY2, P2RY8, P3H4, PABIR2, PACS1, PACSIN1, PAK5, PALS1, PAMR1, PAN3, PAOX, PAPPA2, PAQR5, PAQR8, PARP16, PARVG, PATE2, PBX3, PBXIP1, PCARE, PCBP1, PCBP2, PCBP4, PCDH15, PCDHA1, PCDHA10, PCDHA11, PCDHA2, PCDHA3, PCDHA4, PCDHA6, PCDHA7, PCDHA9, PCDHAC1, PCDHGC5, PCED1A, PCGF5, PCK2, PCLAF, PCNP, PCYT2, PDCD6, PDE2A, PDE6G, PDE9A, PDHX, PDK3, PDLIM1, PDP1, PEAK1, PELI1, PER1, PERM1, PEX6, PF4, PFDN2, PFDN5, PGAM1, PGAM4, PGF, PGM1, PGPEP1, PHACTR3, PHB1, PHF21B, PHLDB2, PHYHIP, PIERCE1, PIGA, PIGY, PIM3, PIN1, PINK1, PIRT, PITPNM2, PJA1, PJA2, PLA2G12A, PLAGL1, PLCD1, PLEKHH2, PLEKHM2, PLIN3, PLIN4, PLK5, PLP1, PLPPR2, PLPPR3, PLTP, PLXDC2, PLXND1, PMEPA1, PMP2, PMP22, PNMA1, PNPLA2, PNPO, POLD2, POLD4, POLE4, POLI, POLL, POLR1C, POLR2A, POLR2C, POLR3D, POMZP3, POTEG, POU1F1, POU2F2, PPARD, PPBP, PPIAL4A, PPIAL4E, PPIE, PPIP5K1, PPP1R11, PPP1R12C, PPP1R16A, PPP1R16B, PPP1R2, PPP1R3F, PPP1R9B, PPP2R1B, PPP2R2C, PPP2R3B, PPP2R5C, PRCC, PRDM2, PREPL, PRICKLE1, PRICKLE4, PRKAR2B, PRKCSH, PRKCZ, PRNP, PROCA1, PROP1, PRPF3, PRR18, PRR20B, PRR27, PRR4, PRR5, PRR5-ARHGAP8, PRR5L, PRRX1, PRSS3, PRSS8, PRY2, PSMA1, PSMB1, PSMB10, PSMB4, PSMB9, PSMC1, PSMD3, PSMD6, PSMD7, PSME3IP1, PSORS1C1, PSRC1, PTCH2, PTCRA, PTGDS, PTGES2, PTGIR, PTK2, PTP4A2, PTPN23, PTPRJ, PTPRN, PTPRZ1, PURA, PWWP2B, PXMP4, PYCR2, PYROXD2, PYY, QDPR, QRICH1, QRICH2, R3HDM1, R3HDM4, RAB11A, RAB11FIP4, RAB1B, RAB25, RAB29, RAB34, RAB43, RAB5IF, RAB6B, RAB6C, RABEP2, RABGGTA, RABGGTB, RAC2, RACK1, RAD21, RAD23B, RAI2, RANBP2, RANBP3, RAP1GAP, RARG, RASGEF1B, RASGRF2, RASGRP3, RASSF8, RBBP5, RBBP8, RBFOX1, RBFOX2, RBM20, RBM33, RBM38, RBM39, RBM4B, RBP1, RBX1, RC3H2, RCC2, RCOR3, RCSD1, REEP5, RELA, RELT, REN, REPIN1, RER1, REV3L, RFC2, RFK, RGPD4, RGS14, RGS16, RGS19, RHNO1, RHOC, RHOT2, RIDA, RIPPLY1, RMC1, RMDN3, RNASE6, RNASEH2A, RNASET2, RNF135, RNF14, RNF152, RNF167, RNF185, RNF208, RNF213, RNF38, RNF44, RNPS1, ROGDI, RP2, RPL15, RPL19, RPL22, RPL3, RPL30, RPL31, RPL32, RPL35A, RPL36AL, RPL38, RPL4, RPL7A, RPLP0, RPP30, RPS13, RPS14, RPS15A, RPS27, RPS27A, RPS3, RPS6, RPS8, RPS9, RPSA, RPSA2, RPUSD1, RPUSD3, RSAD1, RTF1, RTL8C, RTN1, RTN3, RTN4, RUFY4, RUNDC3A, RUSC2, RXRG, S100A13, S100A16, S100A4, S100A7, S100A8, S100A9, S100P, S1PR1, S1PR4, SAA1, SACS, SAG, SAGE1, SAMD9L, SAP25, SATB2, SC5D, SCAMP5, SCARB1, SCARF1, SCG5, SCIN, SCN8A, SCO2, SCP2, SCRG1, SCYL1, SCYL2, SDAD1, SDCBP, SDHD, SEC14L1, SEC14L5, SELENOP, SELENOW, SELPLG, SEMA4A, SEMA4D, SEMA4F, SENP8, SERINC1, SERINC3, SERP1, SERPINA1, SERPINE2, SERPINH1, SERTAD1, SET, SF3B2, SFPQ, SFRP4, SFTPA1, SFTPC, SFXN5, SGCA, SGK1, SGSM1, SH2D4A, SH3BGRL3, SH3GLB2, SH3KBP1, SH3TC1, SHC1, SHFL, SHISAL2A, SHROOM2, SHROOM4, SIAH2, SIAH3, SIGLEC15, SIGMAR1, SIMC1, SIPA1, SIRT7, SIX1, SKIL, SLAIN1, SLC10A3, SLC13A5, SLC16A3, SLC17A4, SLC19A3, SLC24A4, SLC25A10, SLC25A2, SLC25A32, SLC25A35, SLC25A45, SLC25A5, SLC25A6, SLC26A11, SLC28A1, SLC2A13, SLC2A14, SLC35A4, SLC35E4, SLC35F6, SLC38A10, SLC43A2, SLC43A3, SLC45A2, SLC52A1, SLC7A13, SLC7A4, SLCO1C1, SLCO4C1, SLX1A, SMAD7, SMARCA4, SMCO1, SMCO3, SMIM29, SMIM3, SMTN, SMTNL2, SNAI3, SNAP25, SNAP29, SNAP47, SNCA, SNN, SNORC, SNRPA1, SNU13, SNUPN, SNX18, SOCS3, SON, SOX10, SOX14, SOX15, SP1, SP3, SPARCL1, SPATA18, SPATA31H1, SPATA9, SPATC1L, SPDYE3, SPDYE8, SPECC1, SPIRE1, SPMIP8, SPNS3, SPOCK2, SPRR2E, SPTB, SRBD1, SRGAP2, SRPK1, SRPK2, SRPX, SRSF10, SRSF11, SRSF4, SSB, SSBP3, SSBP4, SSH1, SSNA1, SSU72, SSX2IP, SSX5, ST14, ST6GAL1, ST6GALNAC6, ST8SIA2, STAP2, STATH, STAU1, STAU2, STK25, STMN1, STMN2, STMN3, STMP1, STRADB, STRAP, STUM, SUCLA2, SUGP2, SULF2, SULT1A2, SUMF2, SUMO3, SUN2, SUOX, SUPT16H, SURF2, SVIP, SVOPL, SWI5, SWSAP1, SYBU, SYCE1L, SYN2, SYNE2, SYNGR1, SYNJ1, SYP, SYT1, SYT10, SYT2, SYT8, SYVN1, SZT2, TAAR2, TADA2B, TADA3, TAF1, TAF7, TAF9, TAMALIN, TANC1, TAOK2, TARP, TBCA, TBP, TBX22, TBX5, TBXAS1, TC2N, TCEAL2, TCF3, TCOF1, TESK1, TEX2, TGFB1I1, TGIF2LY, THADA, THEMIS, THTPA, THUMPD1, TICRR, TIFA, TIMD4, TIMM50, TJAP1, TJP2, TKT, TKTL1, TM2D1, TMA7, TMBIM1, TMEM106A, TMEM125, TMEM14A, TMEM158, TMEM175, TMEM177, TMEM18, TMEM191C, TMEM198, TMEM200B, TMEM203, TMEM217, TMEM219, TMEM230, TMEM255A, TMEM40, TMEM41B, TMEM50A, TMEM51, TMEM63A, TMEM63B, TMEM92, TMEM98, TMOD1, TMOD2, TMPRSS3, TMT1A, TMT1B, TMUB2, TNFRSF6B, TNIK, TNNI2, TNS3, TOB1, TOB2, TOLLIP, TOMM20, TOMM40, TOMM40L, TOMM6, TOP2B, TP53I11, TPM1, TPM2, TPM3, TPRN, TPST2, TPT1, TRA, TRABD, TRAM1L1, TRAPPC3L, TRAPPC5, TREML1, TRIB2, TRIM11, TRIM13, TRIM17, TRIM2, TRIM37, TRIM41, TRIM55, TRIM59, TRIM65, TRIM7, TRIM8, TRMT1, TRMT112, TRPC7, TRPM2, TRPV2, TRPV6, TSEN15, TSEN2, TSPAN31, TSPAN4, TSPAN9, TSPO, TSPY3, TTBK2, TTC1, TTC9C, TTI2, TTN, TUBA4A, TUBA4B, TUBB2A, TUBB4B, TUFT1, TUSC2, TWF1, TWF2, TXNDC17, TXNL4A, TXNL4B, TYSND1, U2AF1, U2AF2, UBA1, UBALD2, UBAP2L, UBC, UBE2C, UBE2D3, UBE2G1, UBE2I, UBE2L3, UBE2T, UBXN8, UCHL1, UFM1, UGP2, UHRF1, UNC93B1, UPF1, UPF2, UPK1A, UQCRFS1, UQCRH, UQCRHL, UROS, USB1, USH1G, USP10, USP20, USP27X, USP47, VAMP2, VANGL2, VASH2, VAV1, VCL, VDAC3, VEPH1, VIPR1, VNN1, VOPP1, VPS16, VPS26B, VPS37B, VSNL1, VTI1B, VWA8, WASF1, WASF2, WBP1, WDR35, WDR48, WDR6, WDR64, WDR97, WFDC13, WFDC2, WHRN, WIF1, WRAP53, WTAP, XIRP2, XPC, XRN1, YDJC, YIPF4, YJU2B, YWHAH, YWHAQ, ZAN, ZAP70, ZBP1, ZBTB20, ZBTB32, ZBTB33, ZBTB8B, ZC3HAV1, ZCCHC24, ZCCHC3, ZDHHC22, ZDHHC8, ZEB1, ZFAND1, ZFAND5, ZFP36, ZFP36L2, ZFP64, ZFTRAF1, ZIC2, ZMYM5, ZNF185, ZNF205, ZNF213, ZNF22, ZNF226, ZNF236, ZNF280D, ZNF415, ZNF470, ZNF473, ZNF484, ZNF540, ZNF562, ZNF571, ZNF587, ZNF626, ZNF630, ZNF641, ZNF672, ZNF695, ZNF732, ZNF737, ZNF746, ZNF763, ZNF778, ZNF84, ZPLD1, ZPR1, ZSCAN18, ZSCAN20, ZSWIM5

Column: 12935_2020_1488_MOESM7_ESM.xlsx-Sheet1-mRNA_lncRNA
Caption: To further study the influence of **7**  Additional file 7: Table S5. The lncRNA-miRNA-mRNA ceRNA network
Genes (59): ACSM2A, AKT1, ALCAM, ANKRD33, ARHGAP15, ARRDC4, C1S, CAD, CALCOCO1, CBLC, CCNYL1, CD84, CDRT15, COL13A1, CSF1, DCLRE1C, ENTPD1, EXOC7, FAM131A, GAB1, GCK, GHRL, GLT8D1, GOSR2, HSD3B7, IGF2R, IGFBP3, KCNA4, KRT6B, KRT6C, LCK, MAPK7, MED21, MIX23, MRPL58, PCARE, PCDHA6, PGF, PLIN3, POMZP3, PPARD, PRPF3, PRSS8, RBM33, RBM38, RPUSD1, S100A7, SCYL2, SLC38A10, SRBD1, STAP2, SUMF2, TRPC7, UBE2D3, VPS16, XPC, ZAP70, ZC3HAV1, ZFP64

Column: 12935_2020_1488_MOESM4_ESM.xlsx-全部共表达关系-From_Node
Caption: was constructed. In total, 5928 potential lncRNA and mRNA pairs were constructed (Additional file **4**)  Additional file 4: Table S3. Co-expression of Pink module between lncRNAs and mRNAs
Genes (85): ABRAXAS2, ACSM2A, AKT1, ALCAM, ANKRD33, ARHGAP15, ARRDC4, BEAN1, C1S, CAD, CALCOCO1, CBLC, CCNYL1, CD84, CDK4, CDRT15, COL13A1, CRAMP1, CSF1, DCLRE1C, DIPK1B, ENTPD1, EXOC7, FAM120A, FAM131A, FEZF1, GAB1, GCK, GHRL, GLT8D1, GOSR2, HELZ, HSD3B7, IGF2R, IGFBP3, KCNA4, KRT6B, KRT6C, LCK, LGI1, LSP1, LYSET, MAPK7, MED21, MELTF, MIX23, MRPL58, NIPAL3, NOL8, NUDT8, PAK5, PARP16, PCARE, PCDHA6, PGF, PJA2, PLIN3, POMZP3, PPARD, PRPF3, PRSS8, RBBP5, RBM33, RBM38, RPUSD1, S100A7, SCYL2, SEC14L1, SIMC1, SLC38A10, SMCO1, SRBD1, SRSF4, ST14, STAP2, SUMF2, TRPC7, TSPAN31, UBE2D3, VPS16, XPC, ZAP70, ZC3HAV1, ZFP64, ZSWIM5

Column: 12935_2020_1488_MOESM4_ESM.xlsx-全部共表达关系-To_Node
Caption: was constructed. In total, 5928 potential lncRNA and mRNA pairs were constructed (Additional file **4**)  Additional file 4: Table S3. Co-expression of Pink module between lncRNAs and mRNAs
Genes (82): ABRAXAS2, ACSM2A, AKT1, ALCAM, ANKRD33, ARHGAP15, ARRDC4, BEAN1, C1S, CAD, CALCOCO1, CBLC, CCNYL1, CD84, CDRT15, COL13A1, CRAMP1, CSF1, DCLRE1C, DIPK1B, ENTPD1, EXOC7, FAM120A, FAM131A, FEZF1, GAB1, GCK, GHRL, GLT8D1, GNG13, GOSR2, HELZ, HSD3B7, IGF2R, IGFBP3, KCNA4, KRT6B, KRT6C, LCK, LGI1, LSP1, LYSET, MAPK7, MED21, MELTF, MIX23, MRPL58, NOL8, NUDT8, PARP16, PCARE, PCDHA6, PGF, PLIN3, POMZP3, PPARD, PRPF3, PRSS8, RBBP5, RBM33, RBM38, RPUSD1, S100A7, SCYL2, SIMC1, SLC38A10, SMCO1, SRBD1, SRSF4, ST14, STAP2, STMN2, SUMF2, TRPC7, TSPAN31, UBE2D3, VPS16, XPC, ZAP70, ZC3HAV1, ZFP64, ZSWIM5
